Paper: PMC7844411
Source: Rummagene, which extracts columns of genes from supplementary tables. Genes are given as human symbols even where the study used another organism, and not in the table's order.

Column: 41467_2021_Article_20918.nxml--Nearest_gene; 41467_2021_20918_MOESM5_ESM.xlsx-Supplementary_Data_2-Unnamed_2
Caption: We found **1**  Fifteen genomic risk loci associated with low grip strength in 256,523 older men and womenHLA-DRB1GDF5DYMDLEU1SLC39A8RN7SKP297C12orf60RBBP6ALDH1A2TGFAZBTB38BRSK1AOC1FTOZNF678
Genes (13): ALDH1A2, AOC1, BRSK1, C12orf60, DYM, FTO, GDF5, HLA-DRB1, RBBP6, SLC39A8, TGFA, ZBTB38, ZNF678

Column: 41467_2021_20918_MOESM5_ESM.xlsx-Supplementary_Data_3-Unnamed_18
Caption: We found **1**  Supplementary Data 1-14
Genes (11): AHCY, BANK1, C12orf60, DYM, HLA-DQA1, POLD3, PRRC2A, SACK1C, TMEM176A, TNRC6A, UQCC1

Column: 41467_2021_20918_MOESM5_ESM.xlsx-Supplementary_Data_4-Unnamed_3
Caption: We found **1**  Supplementary Data 1-14
Genes (45): ABHD17C, ADCY3, ANTXR2, ARPP21, ATXN2L, BDNF, BPTF, C12orf60, CELF1, CIRSR, CRTAC1, FBXL17, FOXP1, FTO, GLIS1, GRIA1, HLA-DRB1, ILRUN, JARID2, KDM2B, KIF1B, KNTC1, LRMDA, LRRC43, MAD1L1, MAP3K14, MC4R, MLLT10, NFAT5, PGPEP1, PKD1L3, POC5, POLD3, POU6F2, PRRC2A, R3HDM1, RANBP17, SLC39A8, TCF4, TFAP2B, TFAP2D, TGFA, TMEM18, ZC3H4, ZNF280D

Column: 41467_2021_20918_MOESM5_ESM.xlsx-Supplementary_Data_6-Unnamed_3
Caption: We found **1**  Supplementary Data 1-14
Genes (56): ALDH1A2, AOC1, ARHGDIB, ART4, ATF6B, BAG6, C12orf60, C4A, C4B, CEP250, CHRDL2, CPNE1, DYM, EDEM2, EIF6, EPB41L1, ERGIC3, ERP27, GDF5, H2AJ, HLA-DOB, HLA-DQA1, HLA-DQA2, HLA-DQB1, HLA-DQB2, HLA-DRB1, HLA-DRB5, JMJD4, KCNE3, KCNH2, LY6G5B, MAP1LC3A, MGP, MMP24, MMP24OS, MYH7B, NFS1, NOTCH4, PBX2, POLD3, PROCR, PRRT1, RNF5, SACK1C, SCAND1, SMCO3, SNAP47, TAP2, TGFA, TMEM176B, TRPC4AP, UBE2D3, UQCC1, WBP11, ZBTB38, ZNF678

Column: 41467_2021_20918_MOESM5_ESM.xlsx-Supplementary_Data_9-International_Mouse_Phenotyping_Consortium_database_www_mousephenotype_org_annotation_of_MetaXcan_results
Caption: We found **1**  Supplementary Data 1-14
Genes (21): ACSS2, ATF6B, C1QTNF4, EIF6, ERP27, GGT7, HLA-DQA1, HLA-DQA2, MAP1LC3A, MAP3K3, MTCH2, NFATC2, PM20D1, PROCR, RAB3GAP2, RNF144B, SLC5A11, SNAP47, UQCC1, USP35, ZBTB38
